Gene lists read by software from the paper's tables and supplementary files (Rummagene). Names were converted to human gene symbols, whatever the organism studied; row order is not kept.

Genes (18): BOD1, CCNB2, CDKN3, CENPN, CENPW, CKS1B, CKS2, ERH, GMNN, HAUS1, ITGB3BP, MAD2L1, MAD2L2, MITD1, NUP37, OIP5, RAN, SPC25
Column: oncotarget-07-72795.nxml--Protein
Caption: All these previous results led us to explore the role of DRG**1**  The list of mitotic proteins co-expression with DRG1FAM44BCUG2CENP-NHsT17299KAPCKS1CKSHS2DROERGemCCDC5CENPRMAD2MAD2B_p37Gsp1SPBC25MIS18B

Genes (14): BOD1, CCNB2, CENPN, CENPW, CKS1B, CKS2, ERH, GMNN, HAUS1, ITGB3BP, MAD2L2, OIP5, RAN, SPC25
Column: oncotarget-07-72795.nxml--Other_Aliases

Paper: PMC5341944
